Paper: PMC4925953
Source: Rummagene, which extracts columns of genes from supplementary tables. Genes are given as human symbols even where the study used another organism, and not in the table's order.

Column: GRP2016-8431480.nxml--Symbol
Caption: and 16 downregulated and 470 latent differentially expressed target genes in gastric cancer, respectively (**Table 5**)  Top ten TFs interacting with the most DEGsBRCA1ARID3AEHFSOX10ZNF263FOXL1FEVGATA3FOXC1FOXD1
Genes (19): MAL APOC1 GKN1 CST1 PGA5 ECRG4 UBD GKN2 COL10A1 PGA3 INHBA DPT ATP4A SPP1 COL1A1 CTHRC1 ATP4B GDF15 MMP11

Column: GRP2016-8431480.nxml--TFs
Genes (10): ZNF263 ARID3A SOX10 FOXC1 FOXL1 EHF FEV BRCA1 GATA3 FOXD1
